Paper: PMC13753672 (part 5 of 61)
Source: Rummagene, which extracts columns of genes from supplementary tables. Genes are given as human symbols even where the study used another organism, and not in the table's order.

Column: PTR-40-6154-s001.xlsx-Sheet1-Unnamed_14
Genes (1758): MYO16, PSMB3, SLA, GEMIN4, SBK1, SLC25A25, ELP5, UBE2J2, CERCAM, MRPS22, SEMA7A, GEMIN6, HYOU1, NDUFAF4, GRPEL2, P2RY2, CFAP74, UQCRQ, BAZ1A, ABTB2, UNC45A, LIPT2, FTL, THEM6, GDPD1, SOAT2, GPS1, MED27, ELAC2, PPP1R14B, KLHL11, PRRG4, SMOX, DCTPP1, HAGH, MRTO4, PPP1R3F, ABCC1, NME6, EIF2B4, SHQ1, EPHA2, OIT3, POPDC2, IGSF9B, DHX38, TUBG1, FPR1, RNF225, TYRO3, UBE2O, MRPL3, MSH4, SLC6A8, KPNA1, GJB3, PHLDA1, LRP8, PDE2A, NOL9, MOCS3, NAV2, SERP2, ANKRD66, PPARD, USP27X, SMYD4, RAB5IF, SLC22A23, PHGDH, SLC17A5, RRP8, ASGR1, IFRD1, PSMD12, CIAPIN1, AGRP, CSF1R, LRRC28, COASY, PA2G4, PDCD2, SUMF2, CCNJ, RAE1, NXT1, PLEKHM2, PHOSPHO2, PSMD1, WDR81, PSMC1, PIGM, ZSCAN18, ADSS1, BEND6, BANP, YPEL5, PPTC7, SLC35F1, STOM, ABL2, PUSL1, SLC25A5, CCDC92, KRT8, MRPS2, RPP14, OLR1, ZXDA, DERPC, OTUD3, XDH, LPIN2, PABPC1L, ZDHHC18, HMGXB3, ZFP69, GTF2H1, GCH1, H2AC19, SETD6, ELP1, HSPA1B, SLC2A1, SLC39A7, NUP62, TRMT1, DHX37, NGEF, FAM171B, TTLL1, MYH11, TRIB3, EXOC3L4, PIP5K1A, SLC48A1, ABITRAM, GCSH, HVCN1, CHPF, SQOR, NOA1, LRRC24, MSANTD3, RANBP1, SF3A2, BAX, FZD3, KRT16, FEM1A, ATP6AP1, PIK3R5, INTS13, SLC66A1, DNAJB1, PCNX4, EPS8L2, ETV5, VPS18, CLP1, DDX20, SGF29, SRPX2, CEP85, GRHL2, KTI12, ABCB6, MED17, RANGRF, TM2D3, EIF4EBP1, AUNIP, EVA1C, EIF1AD, ELFN1, DUSP9, NEURL3, LRFN3, TPST2, KBTBD4, UBE2F, SEMA4D, PHOSPHO1, LOXL4, GNPDA1, ADGRA3, MLKL, LSMEM1, HSPE1, ARHGAP22, OSGIN1, MED22, IBA57, PSMA5, HILPDA, RNF183, KANSL2, RPS6KA1, POLR3E, SLC45A3, PUS1, SLC7A11, MAFG, WFIKKN1, ARID5A, AFG2A, HSP90AA1, ORC1, TCN1, TOR2A, PCGF6, RCL1, HELQ, ARMC6, MTMR10, MFSD11, PPP1R15A, CAD, SMYD5, SLC16A10, PPP5C, N4BP3, CNBD2, GAREM2, RUSC2, IGHMBP2, NIP7, BCAR3, RCC1L, NOP56, WDR73, AHSA1, LSG1, MED8, MAPKAPK2, ITPA, PWP1, GSTO2, CTSB, CARS1, MYO19, DDIT3, TMEM268, MTRR, PSMC3, NLRP3, ARFGEF2, TLE1, TMEM232, ODC1, ZC3HC1, BNIPL, VMA12, DUSP4, HDAC6, CDC45, CRYAB, NOP16, REEP6, TMEM154, COA7, ASPSCR1, RELT, CCNO, PARVG, TMEM115, USP39, TOPORS, SDHAF1, EMC6, NME1, PSPH, RAB15, ICMT, PTPRE, QPCTL, CNNM4, RHBDD1, DEDD2, CSTB, TMEM171, BEND3, GSTO1, TSR1, ANGEL1, NBEAL2, GSTA4, PLPP2, EPB41, ALAD, SHTN1, EFNB3, PFDN6, MRPL45, RNASEK, GALNT10, BNIP5, NOL11, FBXL15, MAP2K2, ATP6V0E2, HEATR1, GPAT3, ANKRD61, ARHGAP45, TIMM23, KDSR, PSMD13, CNOT9, SLC27A4, ZFPM1, EREG, IL18RAP, TAS1R3, IPMK, CIPC, MAFK, ETS2, TTLL11, PSMD11, PSMC2, ETV4, FOXF2, MROH6, NGDN, LAP3, SRCIN1, GSTA5, PSME3, PPFIA4, TTYH2, TMEM120A, C1QBP, KAT2A, ACOT13, UPK1A, CPT1A, NFE2L3, TBCB, PDHX, MYD88, NUBP2, RND2, FRAT2, NUFIP1, LTA, EIF2B5, RECQL4, EIF4A1, TMEM192, UTP23, POLR2F, TOMM40L, DUSP6, TEDC2, TATDN2, ZNF418, SCARB1, PPP2R1B, SCARB2, GSR, NAGPA, NOLC1, LCMT2, HSPBP1, PINX1, SLC35H1, VCP, ABCC4, LAT2, PCOLCE2, TSEN54, SERPINF2, VAT1, UTP25, TRMT44, DPF1, ZSWIM7, CYCS, SGPL1, ABCF2, SPOUT1, TPGS1, TMEM202, NR2C2AP, ALG3, GALC, TGIF1, DDX54, ALS2, TMEM91, PTGS1, RPP25L, GRK6, SIAH2, NUDT15, RASAL2, DNAH6, IER5, ALKBH2, STAB1, MACIR, RPL7L1, BTBD10, FDXR, SLC52A2, RAB33A, TWNK, HTR2A, NOC2L, DDX27, DDN, PARVB, HSPA4L, HDHD5, FOXL1, FLVCR1, CDK5R1, ATF6B, LIN52, DEPDC7, TDRP, RBM38, CDK18, PELO, AAR2, XPO5, RIBC1, TRPV3, MAD2L2, MRPL12, BLOC1S4, TRMO, HMOX1, SLC43A3, EIPR1, SH3YL1, RNF128, CDPF1, EID3, INO80E, PRMT5, TMEM201, NAA25, VPS11, TYMP, DOCK9, MTFR1L, PRELID3B, NEU1, NES, PRR7, MED10, LY6G5B, EIF6, METTL22, TXNL1, AEN, CPM, EFTUD2, DDX11, EEF1AKMT4, WRNIP1, TUBB4B, TSPAN9, YARS1, HSPA4, PSMD2, JPH2, SMURF1, MMP24, CD14, ATAD3A, ADRM1, LAMP1, SEC23B, TRIM66, S100A3, PSMC5, XYLB, OGDH, SLC20A2, TAF4B, TRAF1, PTPN22, BLOC1S2, NAV3, CFAP53, USP10, NOP10, PWP2, LYPD6B, CTNS, FAM180A, TXNRD1, CEP76, AGPAT5, ICA1, BAIAP3, BOLA1, LANCL3, CTRL, CDK2AP2, UTP20, DUSP12, ATP6V1H, GSS, DNAAF5, KCNJ14, SLC25A37, CPTP, DNAJA3, SGSM3, RAD9A, H4C1, INIP, ZFAND2A, SUMF1, ZPR1, KRT14, GINS3, INTS14, GSTP1, COQ10B, TXNL4A, HSPB8, PARD6A, CHCHD4, PRTG, MFSD1, PEX11A, ZNHIT3, BRICD5, UTP15, WHAMM, CPSF4, INTS11, UBE2T, FRMD7, ARHGAP4, MRPL10, DNAJB13, ARIH2, SLC25A1, FEN1, WFDC3, GNMT, MRPL16, RFLNB, TOMM5, POR, MEX3B, MRPL43, SMG5, ATP6V1C1, ARV1, PREP, GDAP1L1, IFRD2, TTN, GP5, NOL10, CNBP, CYC1, PSMA3, TENT5C, LAYN, TNS4, SRPRB, SLC15A4, ST6GALNAC2, MTHFD1, LAPTM4B, FARSA, ADI1, CHCHD1, MMP13, HKDC1, EIF2B3, METAP1, PSMD5, NQO1, JADE3, RGS19, FAM53A, CNGA3, ZSWIM1, PPAT, MEGF10, NIF3L1, SEPHS2, SHMT2, UFSP1, ABHD3, LRRC41, SRXN1, SLCO4A1, E2F2, CLCN2, NR5A1, ABHD6, SPR, CHCHD2, HAL, ATG14, JMJD4, CLCN7, DNPH1, TNNT2, MCM3, CTSZ, CRCP, BAMBI, HSD17B12, ZBTB40, RPS19BP1, PRKAR1B, PRPF4, ALDH3A1, GLA, RCAN1, BUD31, EIF4G1, GLUL, MTF1, DNAJC2, TSFM, MYRFL, SLC5A8, CRY1, PLEKHB2, SLC1A4, NCBP1, SLC35C1, NT5DC3, NMT1, CACNA1B, DDX56, ATP13A4, ZC3H8, SNX8, AMHR2, GCLM, CNKSR1, ALDH8A1, DTX2, ATG4D, JAGN1, SMN1, EIF3G, SLC46A1, MMP10, KCNN4, GPN2, IFI30, CCDC86, SCN11A, HTATIP2, BUD23, VPS37B, B3GALT4, TMEM120B, ERN1, CHRNB1, RNF19B, GSTA1, PSMC4, FITM2, TEX10, FCSK, HSD3B7, RBM45, STIP1, ST14, DNAJA1, NELFCD, COG8, RPP40, FTH1, CHD7, AVPI1, LARS2, HOMER1, NOC4L, TINAGL1, NOCT, TRIM69, B4GALT7, KRT5, RHEBL1, SRGAP1, UQCC5, RTN2, ZWINT, GRIN3A, TGM3, UTP18, GON7, PNO1, IMPG2, BAG3, TRMT61A, EIF4A3, RHOC, B4GALNT3, LRRC14, IL1A, HSPBAP1, ELOVL4, EBNA1BP2, PHB1, BBLN, BCCIP, HMGA1, SLC25A33, MRPS18A, SPDEF, BYSL, RAN, CCDC51, ADGRA1, SPMIP11, NOP9, BRI3, MAK16, GSTA2, GTF2H4, RTN4IP1, ADSL, AARS1, MLX, PLIN2, JTB, ORMDL1, ACTL6A, SERPINI1, CLPTM1, OLFM1, ANKMY1, ZNG1A, ABCD4, PTGES3, AKT1S1, NLE1, LETM1, AFG2B, TOR1A, BPIFC, ARFGAP2, UCK1, PLCB2, ABHD4, SF3B4, UBC, CADM4, SLC29A2, ADRA2A, SLC5A3, TPRN, PSMD7, CXXC1, TRIM27, EXOSC2, ERCC3, CFAP184, PSMA2, A3GALT2, CNPY3, UBOX5, ADPRM, TMEM185B, TREML4, CNOT11, FOSL1, KBTBD8, FAF1, MED18, RWDD4, DDX31, CSTL1, DPH2, HMGA2, WFS1, POMP, SMAD7, PVR, GPC1, BCAT1, CBR3, SLC5A5, ACADL, CLBA1, TAF5L, DNAJC11, SEMA4B, DHFR, TTLL12, LGR6, WRAP53, CLUH, POLR1B, SMIM12, NKIRAS1, POLRMT, SACK1H, MYDGF, KLK9, PTRH1, NOXRED1, THBD, SPRYD7, RRP15, NCKIPSD, QDPR, HSF1, RBM14, GPAT4, PUS7L, DCUN1D4, TMEM79, MPHOSPH10, RANGAP1, GABARAPL2, PTTG1IP, ERCC1, PIH1D2, TOMM40, EXOSC1, ZBTB39, IL33R, ATP6V0A2, AP5B1, CYP1A1, SERGEF, RNF126, FBL, POLR1A, MARVELD2, SOD1, SLC40A1, TEX30, USP31, CCT8, SSTR5, IPPK, NOB1, HSPA1A, CD63, WDR70, RAB20, FAM89B, SAC3D1, GRWD1, WDR46, ASB6, MICU1, LZIC, SLC35E3, PGD, ESAM, EXOC3L1, SHKBP1, ASTN2, ITGB2, ANGPTL6, COL14A1, EAF1, GBA1, SLC4A11, ZBED5, TIMM13, ALKBH4, PAK1IP1, SLC5A6, CD53, ATXN7L2, TECTA, NYX, MRM2, CFAP161, MEF2B, USP50, PYGM, CYB5A, NIFK, IL36G, MFSD6, H4C8, GDPGP1, TRMT6, IRF2BP1, DOHH, CSF2, MRPL22, LRRC8D, NIPAL1, ESD, PMM1, H2AC18, PEPD, VPS26A, SDCBP2, GALNT11, PHF5A, LRRC59, MYBBP1A, FPR2, ARHGEF5, MED28, DYRK3, VAC14, YARS2, ASPRV1, FASTKD5, BPNT1, MFSD2A, EIF3D, ABHD12, ARL4C, FLRT3, SAP30, MOCOS, RRN3, KLHDC4, PRPF3, TMPPE, EIF2S1, ZBTB21, PRSS35, TMEM238, PEDS1, CCDC116, CATSPERD, HENMT1, PDE12, UBL3, CDT1, PDSS2, KCMF1, LIPE, GARIN1A, TRMT10C, PFKFB4, LIF, PIGF, PSMB6, HOATZ, TIMM29, LMTK2, GLMP, SGK1, MIEN1, BDKRB2, ZBTB2, TFCP2L1, ZMYND19, TRUB2, REEP1, TRAPPC10, LEMD2, FASTKD4, WDR55, SLC26A6, FUCA2, NCEH1, STX1A, SRPK1, CACYBP, SNRPA1, ABT1, PPM1G, AKIRIN1, NPLOC4, DGCR8, LSM1, LRRC14B, HGSNAT, SLC38A7, MFAP3L, RXYLT1, MCM5, TFRC, THAP7, TAF6L, HYAL3, TBL3, MTX1, GLYAT, PLXDC1, GNL3, MPV17L2, PPARGC1B, CGAS, HYAL2, COPRS, SRC, VWF, DNMT3L, POLR2G, UAP1L1, NOTCH4, MAP2K3, ATP6V1B2, VWCE, STK35, KLC2, EIF3B, SEC11C, H2AJ, RAP1GAP, GALNT7, PSMD6, ATG101, SLC30A1, TMEM158, MEGF11, ME1, UVRAG, GADD45A, TMEM267, TSLIG3A, SMIM3, DND1, POLE4, PLA2G4A, TMT1B, ATP6V1F, OASL, PTPRN, MAP1S, SIRAL1, GSTA3, GLRX5, SLC25A44, INTS1, RPUSD1, HNRNPAB, SLC35E4, CCNF, CCR1, NFKBIB, EXOG, IL18R1, IMP4, YRDC, MCM10, BLOC1S3, PDCD11, PROCR, CMSS1, EXO1, COLEC11, TNFSF9, CFAP157, NUP54, RPP21, TAF12, TNFAIP2, DGKE, LGALS8, CST6, MRPL36, EFNA1, NDUFAF6, SPSB3, CMTR2, CDKL3, LCOR, LY96, ENTPD6, FAT2, BRME1, DIABLO, SLC12A9, CLCN5, ASNS, WIPI2, SLC25A39, SPG21, ETHE1, RPA2, APBA3, DNAAF2, RUMY1, RAD23B, DNLZ, SNRPB, RIOX1, NFATC2IP, H2AZ1, PEX16, PRICKLE4, CYTH4, PPP1R11, TMC8, NPHP4, NINJ1, HGH1, SNX11, GET3, MMD, SURF6, LRRC8B, PIM1, MCTS2, RAMP3, TEAD4, KCTD4, OGG1, SOCS1, RMI2, RRP12, PGAM5, PPP1R10, MYOM2, ALG1, MEPCE, AFG3L2, TIGIT, BTN1A1, DAND5, CLPTM1L, NOP2, ME2, NOL6, PPAN, IER3, CCDC117, PRUNE1, DHX8, SIPA1L3, CRYBA4, SLC25A38, ITPRIPL2, CD9, AARS2, PANX1, ADGRF5, PRDX6, FASTKD3, SH3BP2, IFITM10, AP1S1, ARHGAP44, GEMIN5, PIWIL2, EFCAB6, CCDC124, GPN1, TOR4A, PLEKHA3, NABP1, ALOXE3, URGCP, FAM185A, UNG, PTGES2, TUBA4A, SGMS2, TADA2B, CDC34, M6PR, SLC10A3, GABARAPL1, PLEKHH1, RSAD2, SLC3A2, SIK2, BTBD18, ZCCHC10, ATP6V1D, ANGPTL2, IRS2, CBR1, WDR18, ATG5, CHAC1, NT5M, GPRC5A, CFAP298, PSMD9, IL12RB1, SLC6A9, WDR12, HOMER3, RPUSD2, PCTP, RPN1, NHP2, IL17F, TESMIN, STX3, ATP6V0B, DNAJC12, ERCC8, PYCR3, SLC25A19, MIEF2, TESK1, CCDC137, EPS8, UPP1, RUNDC3A, HAVCR2, LIX1, ST6GALNAC4, NUPR1, PKP3, DDX18, NPC1L1, RAB11FIP1, DGKZ, PTP4A1, BRD2, STN1, PSMD8, PRMT1, CRELD2, SLC39A4, NECTIN1, LAT, GML, TRIM36, NPC1, KRT76, SLC16A1, HTRA1, CLPP, SYT17, ECSIT, MDN1, RBM15, SLC39A6, TBR1, CD274, F2RL1, EXOSC4, MMP3, BAP1, METTL13, POLR2A, TUB, PDZK1, CDC25A, TP53, TIGAR, TAF1C, IL4R, ATP1B3, SINHCAF, MOAP1, MRPS11, RUVBL2, NTMT1, GGA2, TIMM10, HK2, AMPD1, BOP1, FLCN, NMNAT1, SLC38A12, PITHD1, PLET1, CYP26B1, KLK6, CHAF1B, RUNX1, ABI3, ACY1, POP7, OSER1, PRMT7, TUFM, PPRC1, POLN, TRMT2A, RELL2, LMNB2, LENG9, MRPS18B, PLA2G3, ORAI1, LYRM1, SEZ6L2, PLB1, MCRIP2, PRMT6, TMED1, GCLC, NGF, UMPS, RETREG2, MAPK6, COG1, OPN3, CAGE1, RCE1, MRPL46, ORC2, ACTR5, PYCR2, NOMO1, DUSP2, SPRYD4, PDXP, MTHFD2, MYLK2, TARBP1, POLR2H, GFER, PES1, TRIM17, MAST1, UQCC1, RNF151, EVPL, CERS2, TSHZ1, LARP1B, NKRF, RASGEF1B, GPATCH3, GGCT, PSMA1, PLK3, SCML4, SLC6A4, MRPS30, PFDN4, FKBP4, WDR74, DDX28, DLGAP1, ACSBG1, CISD1, SAT1, MRPL34, EMILIN2, PRKRIP1, SPNS1, H3C15, TXN2, AMPD3, UTP4, TTC27, ZFHX2, SETD1A, CCT7, FIZ1, NUDC, SLC16A11, UBTD1, SLC22A4, PIGL, CD93, CCT3, SHMT1, CDCP1, FAM174C, KLF16, DUSP1, IL20RB, TEX14, CTSL, TXNDC2, SERPINE1, PNPLA2, QTRT2, PLAUR, KLF5, ITGB7, NEK10, ANKRD9, SLC19A1, LYAR, SMIM26, DUSP28, SAYSD1, TLCD2, GPANK1, CHRNB2, SMG8, MPI, IQCK, DNASE2, EEF1A2, HSDL1, ANAPC7, RRS1, PFAS, MTFP1, CCDC106, PPA1, ABCA6, ZNRD2, GBE1, ENTPD5, THOP1, BCL2L15, DHX30, SPRY4, TEX2, MUL1, ZNF697, PSMA4, MMP15, RMP64, SLC35F6, ATF3, GUK1, KAT14, PPP1R3E, PSMB4, RTL10, ANKRD33B, GTF2F2, DCTD, LIG4, PSMB2, FGF18, KNOP1, MTA2, YKT6, ABCF1, LRP10, HCCS, LIMK1, AMPD2, BLVRB, PSMD14, TNFRSF12A, STAC3, HPDL, CREB3L3, SSX2IP, THOC5, XPOT, SRM, CD68, PCNA, CERS3, SMCR8, U2AF1, B3GALT6, NUDT19, GFM1, TIMM50, EEF1E1, VPS33A, CD320, ACOT2, FGFBP1, MSH6, COL7A1, TBC1D2, RAP1GAP2, ATG16L1, CREG1, CUZD1, ATP8A2, LYSET, BPGM, TNFRSF21, CDC6, MYO1G, GIPC2, NR4A3, DCUN1D2, ABR, KLHL21, AMIGO1, LTV1, SLC11A1, MDH2, USP20, PAFAH2, GPATCH4, MRM3, ATP6V0C, CLN5, THAP4, RAB31, SLC35B1, CEP104, ITGA7, WBP2, MRPL38, SLPI, ALPI, GTPBP1, KLHL41, PNKP, ZNHIT2, NECTIN4, GPRIN2, PRDX1, GRPEL1, ALDH3A2, COX10, SAXO4, MED29, UBAP1, WRAP73, ORAI2, MON1A, GPR35, NR1D1, NKAIN1, PDF, NAA80, CD300A, SEMA5A, CTDP1, DHX29, PARS2, RUVBL1, TNFSF13B, ATIC, CRABP2, AVEN, TSKU, PRPSAP1, PDLIM1, SPTBN4, HSPH1, APOE, TOMM70, FXYD5, TAGAP, CCNT1, TOMM20, BRF2, C2CD2L, CMAS, TTC1, PADI2, EXOSC10, FNIP2, PHF7, ROM1, EXOSC5, CLN8, PSMA7, RAB43, SLC16A13, TCF23, RHOBTB2, ABCC2, GPR63, CTSD, FTSJ3, CIART, RASGRP2, BID, STRAP, PTGS2, PDPN, NCDN, RDH13, ARC, HBEGF, RENBP, PDCD2L, SENP3, PACC1, SMYD3, CDCA7, DDX41, GRTP1, SYN1, SWSAP1, LRRC47, ENOPH1, PPP1R8, INSL6, MAFF, FXR2, PGP, TMEM179, FGF21, LPIN3, ANGPTL4, FHDC1, SDAD1, COX5A, SLC16A5, SLC25A26, CYSTM1, DUSP5, DDX21, NUP50, DGAT2, KCTD13, SQSTM1, TMEM132A, KCTD19, DOT1L, NUP93, MRPL20, NSUN2, POLR2D, OVCA2, LAMC2, COMTD1, POLR3A, SCO2, SLC20A1, DNAH10, GHITM, PPCS, NRCAM, SLC8B1, TENT4B, CIB1, WDR5, DNA2, RITA1, TWIST2, L3MBTL2, SLC39A11, SLC19A2, TXNRD3, CLNS1A, PSMG3, PTPN5, EEIG1, PSMD3, PLEKHG6, RRP9, PIGW, CAT, RPP38, PRR13, SACK1E, SLC23A3, ATG9B, LBHD1, MRPL35, DPM2, DUSP3, TCOF1, PARL, QRSL1, FAM220A, UBQLN4, CSRNP2, KBTBD6, KLK10, RBM47, URB1, OAZ1, GDE1, GPR19, PRSS36, PSMB7, MRPS6, PHC2, PLEKHO1, POLR1E, AIMP2, MCM2, NUDT22, KCNH2, SPRING1, WDR75, GRHL1, DNAJA4, DVL2, CSRNP1, GTF2E1, TTLL7, GOT1, CD300LB, MINDY1, BTNL9, TUT1, ATP1A1, GALR2, B3GNT3, DBR1, SLC61A1, MEP1A, ATP23, ABCF3, PARD6B, RPS6KA2, MUS81, TXN, EIF5A, ITPRIP, RPUSD3, POP5, CCNE1, SNIP1, VGF, NEDD4L, RCC1, CCL25, SNRNP40, BLCAP, MRPS7, EHD1, AGBL2, COMMD4, SERPINA9, RBM19, CCDC40, SORCS2, TALDO1, WFIKKN2, SNX30, FBXW10, CTSA, RHPN2, BATF3, SLC35D1, EIF5, PIP4K2C, CHPF2, ZC3H10, BAG1, TMEM109, MREG, PHF21B, RND1, UBE2G2, HHIPL2, WDR3, MPZL3, ZBTB17, MPP4, MLLT11, SERAC1, BAAT, CDH24, CIAO3, TOM1, LINS1, RIOX2, DDI2, DDX39A, DPP7, CTSW, RPA1, CALR3, DUSP18, PSMD4, SYT7, LRFN4, PCSK4, SELP, ALAS1, SLC1A2, TRNP1, HTRA2, RRAGA, PSMB5
